Source: Rummagene, which extracts columns of genes from supplementary tables. Genes are given as human symbols even where the study used another organism, and not in the table's order.

Genes (10): RGS7 RFLNA MS4A1 MS4A12 TEX29 RAD51B PTPRD CSMD1 UFM1 KANK3
Column: main.nxml-Table_I-Nearest_gene

Genes (14): TMEM132D GLIS3 CSMD1 HAGH LMO1 ST8SIA5 LRFN2 MS4A1 ATRN RIMS1 PSAT1 RGS7 PRKCQ SNTG1
Column: main.nxml-Table_II-Nearest_gene

Genes (12): TEX29 SLAMF9 MS4A12 PTPRD SNTG1 IFT57 LRFN2 KANK3 MS4A1 GLIS3 PSAT1 UCN
Column: mmc1.docx-1-Gene

Paper: PMC12022653
